Paper: PMC9327789
Gene lists read by software from the paper's tables and supplementary files (Rummagene). Names were converted to human gene symbols, whatever the organism studied; row order is not kept.

Column: Table_2.xlsx-DEGenesFigure1A-Genes_differntially_expressed_between_pateints_and_controls_in_all_cells_joint
Caption: interferon-stimulated genes was increased in patients throughout all cell types ( Figure 1A , **Supplemental Table 2**)  Click here for additional data file
Genes (84): EPSTI1, IFITM2, FOS, CST3, PLSCR1, IFI16, SCO2, B2M, CYBA, MAP3K8, PRELID1, SAMD9L, UBE2L6, PARP14, HLA-DQA2, DDIT4, PARP9, PSME2, RNF213, SAT1, MX1, VCAN, ADAR, IFI6, CFD, OAS3, S100A4, GLUL, MCL1, JUNB, LST1, IFITM3, HLA-DPB1, S100A10, S100A11, TYMP, OAS1, FTH1, CD52, FTL, CLEC12A, TMEM123, S100A8, RPL5, TIMP1, S100A6, CXCR4, OAS2, ISG15, TSC22D3, CD14, NAMPT, ID2, LAP3, LY6E, PSMB9, CLEC10A, ANXA1, XAF1, IER2, NFKBIA, EEF1B2, RPL3, TNFSF10, NAPA, NCF1, MX2, EIF2AK2, STAT1, S100A9, LGALS9, EEF2, MT2A, CCT8, TNFSF13B, H4C3, IFI35, EMP3, SPCS2, EIF3L, IFI44L, RPS26, IFI44, BST2

Column: Table_2.xlsx-ClusterMarkersFigure2B-Cluster_markers_obtained_by_clustering_all_cells
Caption: interferon-stimulated genes was increased in patients throughout all cell types ( Figure 1A , **Supplemental Table 2**)  Click here for additional data file
Genes (1028): HLA-A, QKI, CLEC7A, CCS, DNAJB9, GPAT3, SCT, LILRB4, ANXA11, ARF1, BLVRA, CD68, MYL12A, SDHAF3, TMED4, GRAMD1B, HSPA8, NPC2, THBD, MNDA, PPM1K, ASAP1, IRF4, VDAC1, APEX1, NPM1, TOB1, RHOC, JPT1, AP1S2, IKZF1, LY86, SFT2D1, GMFG, MT2A, TACC1, FABP5, CYSLTR1, PARP10, ALDOA, SLAMF7, IRF1, CCL5, RAB31, SLC35H1, GPX7, TCF7, SLFN5, MSRB1, CHD9, ELOB, TBCC, FAM120A, TMEM109, COBLL1, NDUFA9, NUMB, FPR1, ATP5MJ, GBP2, ASB2, FAABTP, CTSC, NAGA, ASAH1, NPC1, FTL, HMGA1, CLEC12A, SVIP, LAMP5, LY6E, GGNBP2, PTCRA, PPP1R2, ANXA6, ITGB7, PRDX1, RUNX2, DBN1, ARL4C, NIPA2, IGF2R, SPCS3, CD22, ZDHHC4, CKS1B, GNAI2, PAK1, ICAM3, STK4, RPS21, PAIP1, SEL1L3, IFI27L2, HERPUD1, ZFP36L1, PSME2, GLUL, ADAM8, GBP1, PRMT2, CD63, IDH3A, SON, CCL4, EMC7, LSM6, FCGR2A, S100A6, BASP1, TMEM141, CLN8, UPK3A, HSBP1, RAB10, ZFP36L2, CD300E, DEGS1, NUCB2, PLBD1, TMEM123, CCDC107, PLAAT4, PPT1, SERPINF2, CD3D, RPL36AL, ZRANB2, DDAH2, IL3RA, IRF8, PPP2R5C, UBB, LTA4H, MPEG1, UQCR11, FGR, TMEM243, S100A4, ADAM28, RPL38, CD93, UCP2, TMX1, HLA-B, CLEC9A, TPD52, CLNK, HLA-DRB5, SOX4, FOXP1, CHCHD2, EVI2B, CNPY3, APOBEC3G, NUDT16, BUD23, TSPO, NOPCHAP1, AXL, FKBP1A, CD3G, RPL22L1, SAMHD1, PLAAT3, RTN3, CYBB, BTG1, CD52, WARS1, RNF5, PFDN5, SDCBP, CANX, NBDY, EVI2A, ATP6V1B2, TBC1D10C, CD164, TNFSF13B, ISG20, TIMP1, C11orf58, HMOX2, NDUFV2, PLCD1, PET100, BATF3, ANXA1, CYB561A3, RASD1, RPS27L, RPS15A, TUBB, LIPA, COX7B, MPG, NHERF1, RBBP7, SLC7A7, CCDC186, IFIT3, BCL11A, GDI2, PTPRE, BID, SNRPN, EIF3L, PPIA, OSTC, IFNGR1, RAB7B, MS4A6A, GPBAR1, TPST2, OST4, RPSA, TSC22D3, S100A9, HLA-DRA, PDIA4, SMC6, APP, DAZAP2, GZMM, PTP4A2, PKM, PCGF5, LDHA, HNRNPA1, JUNB, MLF2, ACAP2, FCGRT, C12orf57, TMEM167A, METTL9, SMPD3, RAB7A, SPECC1, PLAC8, CTSH, LPAR6, SLC15A4, S100A11, FBXL5, ZAP70, MARCO, RAB32, GNA15, PICALM, DNAJA1, TUBA4A, CNN2, DNASE1L3, MAPKAPK2, PTPN1, FOS, MS4A7, SERPINB9, SAP30BP, FGL2, CORO1A, CPVL, TAF7, PTRHD1, KLF4, GGA2, OTULINL, ST3GAL4, SELENOF, MTERF2, FTH1, LDHB, TUBA1A, RAB11A, PLD4, LRP1, ADI1, ATP6V0D1, QDPR, EIF5, SRP14, GTF3A, GCA, CTSS, CFD, CSF3R, LCK, COX5A, CD3E, SSR3, ZFAT, UBC, LYN, CFP, LILRB2, MGAT4A, N4BP2L1, PARP14, DUSP23, FCGR3A, CLEC4E, C1orf21, MZT2A, OAZ1, GPM6B, NAPA, ISCU, ELOVL5, SYNGR2, ACTB, SKAP1, CADM1, CBX6, PRF1, MANF, TMED10, NDUFC2, SIRAL2, SMARCB1, PRXL2A, RNASEH2B, TAGLN2, ARL6IP6, ATP1B3, TRABD, BIN1, HSPA1A, PRELID1, SPOCK2, ARHGEF1, CLEC2D, MDM4, CPNE3, PCSK7, GZMH, EMP3, RRAGC, FUCA1, KCNK6, GIMAP7, ZEB2, CALM2, RXRA, CACNA2D3, SRPRA, TNFRSF1B, PHYKPL, LYRM4, TSPAN3, ITGAE, IFI6, VMP1, PTGDS, SEC62, EVL, RPS20, LBH, PNOC, ZFP36, ZMYM2, SSR4, BST1, H4C3, MARCKS, RPL14, LGALS3, IL7R, TAPBPL, TPM2, LEPROTL1, GAPDH, ACTN1, SARAF, CLIC2, RAB29, TMEM205, IFNAR2, HLA-F, RPS6KA4, RPS29, MYO1E, OXA1L, FUT7, SLC3A2, CD14, CSTB, SPNS3, IDH2, OGT, PCM1, ATP6V1F, LAIR1, LSP1, SLC11A1, CHAF1A, PON2, PYHIN1, CNP, RPS27A, SUSD1, VCAN, CALHM6, CD7, FKBP2, PPIB, GPX1, CSTA, NGLY1, RHOF, ATM, PRKCH, KCNK17, COTL1, ENPP1, NKG7, PAXX, NDUFS4, A1BG, SPIB, IL2RG, RGS10, HLA-DPA1, ADA, SLC25A5, HNMT, CD48, DAAM1, CD99, STX18, TAP1, MRPS6, DSTN, SH3BGRL3, S100B, CTSB, RPL4, NDRG2, LAT, AIF1, DNAJC7, CAPN2, PLP2, CD40, ZNF22, DPP7, RBBP4, TSPAN13, BIRC3, COMMD6, GZMB, IRF2BP2, DNAJC3, VAMP5, HOPX, CAMK1, RPL3, PROC, MYL6, SELPLG, CMC1, APOBEC3A, IRF7, MAFB, MZT2B, NHP2, HLA-DQB1, NET1, GCC2, APOL6, MRPL18, SCN9A, SOD1, HLA-DOB, TAGAP, OPN3, APH1A, BIN2, ERP29, HINT1, CCND3, ACTG1, IFI30, CERS6, CYTH4, KLRB1, ADD1, NFKBIZ, SMIM14, GPAA1, MIIP, RHEX, MAP3K13, POLR3GL, ARID1B, ETHE1, POLR2J3, LILRA4, NUP214, MT-ND3, BTLA, SLC25A6, C1orf162, PNISR, MKKS, DUSP1, DECR1, HMGN1, YBX1, PPM1J, PRAM1, PDLIM7, LIMA1, ARPC2, UBE2E3, AIM2, ITGB1, CYRIB, APOL2, DENND2D, GNS, XCR1, NTAN1, SCIMP, YWHAQ, RPLP2, DCK, MRPL36, LCP1, LST1, SIGIRR, DDX24, ARHGAP9, PRDX2, LILRB3, DNAJC15, SPCS1, CSF1R, S1PR4, MYO1G, CKS2, TMSB4X, SDHA, PLEK, ERCC1, TATDN3, ANXA5, RNH1, CORO1C, PGD, NDUFAF3, SELENOW, CCR2, BCL7A, CLEC10A, LILRA2, CD247, SND1, SCAND1, LAMTOR4, SCPEP1, CD4, CTSA, NDRG1, HSD17B11, PABPC1, RRBP1, LMNA, EIF3H, MGST1, HLA-E, SIDT1, LILRA5, PRDX6, MAP2K6, ATP5ME, FERMT3, SEC61B, TAX1BP3, TPI1, LRRK2, BLNK, ARID5A, BLVRB, HINT2, PACSIN1, SRSF5, ACAP1, KLF2, SUB1, RNASET2, CYTIP, VSIR, VAV3, GNG7, OCIAD2, ANAPC16, ICAM2, CCDC126, ADD3, N4BP2L2, TOMM7, IL32, CD302, SLC25A3, CARD16, ATOX1, CX3CR1, ANKRD12, RPS3A, GSTP1, GCSAM, SCO2, AKAP9, HSPA5, RPL36, SH3BP2, RPL30, ARPC1B, CD74, ADA2, CTSD, NAV1, IFITM2, HLA-DMB, HMOX1, SMAP2, BST2, HLA-DRB1, IFITM3, DCTPP1, APLP2, SPG21, MCL1, TRAF3IP3, LMAN2, CD1D, SULT1A1, RPS12, GPATCH11, GAPT, CASP1, NAMPT, ABI3, TCF4, LGALS1, AGTRAP, ARPC5L, VASP, SHTN1, CXCR3, S100A10, SMCO4, B4GALT1, NFATC2IP, FKBP1B, IER2, DCPS, BCL2A1, GSTO1, LGALS2, SRGN, PNN, TRMT112, S100A8, GIMAP1, GNLY, RHOG, SNRNP25, UGCG, PHB1, IDO1, CUX1, CD2, TNFAIP2, EEF1B2, SOD2, AOAH, PPP1R15A, GPX4, SIVA1, GLRX, UBL7, ALOX5AP, DAD1, ATF5, RPS26, MARCKSL1, RNASE6, KCTD12, SAT2, FCHSD2, LGALS9, RAP1GDS1, VAC14, CAMK2D, CST7, NEK8, CDK2AP2, TUT4, TRAM1, MILR1, TUBB6, STX7, OFD1, CHCHD3, RPL8, ARMCX6, PIK3IP1, C1orf54, NDUFB1, MYDGF, RUBCNL, SGSM3, TNRC6B, HLA-DQA1, DOK2, RPL13, ATP2B1, SNRPD2, TMBIM6, EPSTI1, SCAMP2, CXCR4, SPINT2, RPS23, P4HB, TMEM8B, FLNA, OAZ2, EIF4A2, TUBA1B, IGSF6, RGS2, TLE5, ERN1, TXNIP, BNIP3L, SEC11C, TMCO1, MPHOSPH8, WDFY4, LIMD2, IL18, NUDT5, TXN, TASL, PDIA6, PRKRA, TPMT, FGFBP2, VAMP2, ITSN2, GLIPR2, TRAF4, CREB5, LYAR, ITM2B, ANXA2, IFI44, SYNE2, DDIT4, ISG15, MSL3, SELL, TCL1A, FARS2, NFKBIA, VOPP1, ADGRE5, UNC93B1, RNF149, SINHCAF, IFT20, LILRB1, GZMA, UTRN, KLRD1, SIT1, FXYD5, RPL31, CST3, PARK7, DRAP1, IFI44L, ENSA, CD300A, CHST12, CCDC69, TGFBI, SMIM5, CALR, CLEC4C, TNFSF10, EIF4A3, CCND1, STX11, TSTD1, CD33, ALDH2, HMGB2, TNFRSF21, RPS8, GIMAP4, XBP1, ARGLU1, ZNF428, CCDC50, BTF3, AHCY, CSF2RA, SLC20A1, HLA-DPB1, TNNI2, SEC61G, SLC38A1, LY96, SELENOS, POLR2L, STXBP2, COXFA4L3, SLAMF8, FYB1, FCN1, LMAN1, IFI35, LYST, UBE2L6, H3-3A, TMEM59, SRI, VIM, TMIGD2, FUS, ALG5, P2RY14, SCARB2, MAP1A, MT-CYB, TYMP, PHEX, HLA-DQA2, KIF5B, RGCC, ITGB2, ITM2C, ATG3, HDAC9, CSF2RB, TLR10, CCT2, RBP7, YPEL5, DAB2, VDAC3, CD1C, PECAM1, C19orf38, ATG101, DBNL, VEGFB, DERL3, CCDC88A, LGMN, BEX4, GPR183, SCAMP5, RAC2, CD59, CHMP5, GUK1, MBP, MZB1, VAMP8, IL17RA, NOP56, MYBL2, BTG2, NCF1, NCF2, AHI1, TM9SF2, TMED9, HIGD1A, UBE2J1, TYROBP, ITGAX, PRCP, NAP1L1, LITAF, RBPJ, ID2, DYNLT1, MX1, NAIP, CD44, ARHGDIB, SLC39A6, HVCN1, HSP90B1, CYRIA, KDELR2, NADK, ENHO, NAAA, SERPINA1, FNBP1, OGFRL1, ANPEP, B2M, RPLP0, PDIA3, ARID3A, ADISSP, CAST, GIMAP2, RPL21, PPA1, CYB5R3, FLT3, NOSIP, FEZ2, STMN1, HAVCR2, PSAP, PSMB9, PPP1R14B, UNC119, HCST, NOP53, POLE4, TMEM14A, PDCD4, ACTR3, MORF4L2, SAT1, CLIC3, RPL34, GSN, DHRS7, FCER1G, PIK3AP1, ZBED11, CFL1, RPL23A, PDLIM1, RPS27, CD36, APOL3, CALM3, MYL12B, DUSP6, CD27, ZDHHC17, ZNF706, RFTN1, CSRP1, TKT, RPS6, STAT1, HLA-C, RPS4Y1, KIF16B, SPCS2, NINJ1, ZFAND5, DDX5, CALM1, ERGIC2, PAG1, SFT2D2, TIMM13, ABHD15, SNX3, NIBAN3, PEBP1, PPP1R14A, UBE2D1, RORA, JCHAIN, ARL6IP1, BCAP31, CTSW, ZNF385A, ETS1, MACROH2A1, MGLL, LRRC25, CD2AP, RPS25, CIRBP, CAT, TMED2, SERPINF1, SUSD3, RPN2, UBE2D2, HCK, MIF4GD, TBXAS1, APBB1IP, GYPC, MT-ND4L, ASGR1, ST6GALNAC4, JTB, CXCL16, POU2F2, LTB, ARRB2, TALDO1, AP3S1, LYZ, PILRA, PTPRC, S100A12, C12orf75, HLA-DQB2, ENO1, FCER1A, IQGAP1, CXXC5, RPS3, HLA-DMA, PHACTR1, ATP5F1A

Column: Table_2.xlsx-ClusterMarkersFigure2E-Cluster_Markers_obtained_by_clustering_DC2
Caption: interferon-stimulated genes was increased in patients throughout all cell types ( Figure 1A , **Supplemental Table 2**)  Click here for additional data file
Genes (94): HMGB2, ANXA2, RNASE2, APLP2, TXN, IFIT3, MTMR11, HLA-DRA, CHP1, AHNAK, CD63, MCL1, MDM4, EIF2S3, HLA-DQB1, S100A4, IFI6, CSTA, DOCK5, CD1E, SET, LGALS1, CYBB, LTB, LYZ, ANXA1, ISG15, CD1C, S100A8, C1orf56, PPP1CB, HLA-DRB5, HLA-DPA1, B4GALT1, RGS2, DDIT4, STK17B, CRIP1, CDC42, FCN1, CLEC10A, CAPG, LGALS2, TIMP1, VCAN, HLA-DQA2, CES1, TSPO, TAGLN2, IFITM3, VIM, CTNNB1, FGD2, HLA-DQB2, WTAP, MGST1, PPP1R14A, S100A6, S100A10, S100A12, EMP1, HLA-DRB1, LGALS3, DBI, HLA-DQA1, ISG20, TNRC6B, SRSF6, TPPP3, ATP2B1, BLVRB, FCGR2B, CD36, CBX6, ARF6, MYADM, HNRNPH1, ITGAX, EMP3, CPVL, LMNA, S100A9, IL1R2, APOBEC3C, GYPC, RETN, SH3BGRL3, LITAF, CD44, CD99, MS4A6A, HLA-DPB1, CD14, CDC42SE1

Column: Table_2.xlsx-DEGenesFigure3B-Genes_differntially_expressed_between_pateints_and_controls_in_DC2-E
Caption: interferon-stimulated genes was increased in patients throughout all cell types ( Figure 1A , **Supplemental Table 2**)  Click here for additional data file
Genes (82): CST3, LGALS9, SLC25A6, CLEC12A, FCGR2B, NAGK, DDIT4, B2M, EIF3L, RNF213, PARP9, TOB1, SAMD9L, TYMP, OAS2, IFI44, NFKBIA, MT-ND5, BST2, TAP1, MS4A6A, MX2, EIF2AK2, MCL1, IFITM2, ISG15, AHNAK, PARP14, LMNA, IFITM3, LAP3, CUL1, MT2A, RPL5, SAT1, LY6E, XAF1, EEF2, IFI6, SIRAL2, CRIP1, OAS1, CYBA, PLSCR1, FPR1, HLA-DQA2, CXCR4, ANXA1, MX1, RPS8, CLEC10A, STAT1, UBE2L6, EMP1, CD99, IFIT3, IFI44L, IFI35, MYADM, PSMB9, TPPP3, SCO2, LTB, HLA-DPB1, CD1D, ID2, MAP3K8, CCT8, STK17B, IRF7, LTA4H, MRPS33, H4C3, EEF1B2, S100A10, SLC25A5, SLC31A2, TSC22D3, EPSTI1, ITGB7, OAS3, RPS26

Column: Table_4.xlsx-qPCR_Primers-Genes
Caption: primer pairs for 27 target genes and 3 house-keeping genes (POLR2F, SDHA, GNAS) (see **Supplemental Table 4**)  Click here for additional data file
Genes (29): EZR, MX1, DBI, FCN1, FCER1A, TPPP3, CRIP1, MYADM, GNAS, CD99, AHNAK, EEF1B2, VIM, IFITM1, TAGLN2, S100A10, LMNA, ISG15, IFITM3, ANXA1, SDHA, CST3, EMP1, LY6E, POLR2F, EMP3, TIMP1, B2M, KLF6

Column: Table_4.xlsx-qPCR_p-values-Unnamed_1
Caption: primer pairs for 27 target genes and 3 house-keeping genes (POLR2F, SDHA, GNAS) (see **Supplemental Table 4**)  Click here for additional data file
Genes (27): TAGLN2, EMP1, FCN1, VIM, EMP3, MYADM, FCER1A, CST3, S100A10, DBI, LMNA, CD99, TPPP3, LY6E, MX1, VCAN, ANXA1, CRIP1, IFITM1, AHNAK, B2M, EEF1B2, ISG15, TIMP1, EZR, IFITM3, KLF6
